Paper: PMC5542819
Source: Rummagene, which extracts columns of genes from supplementary tables. Genes are given as human symbols even where the study used another organism, and not in the table's order.

Column: v1.xml-Table_1-Biomarker
Genes (5): CD274 EGFR ERBB2 ERCC1 TUBB3
